Source: Rummagene, which extracts columns of genes from supplementary tables. Genes are given as human symbols even where the study used another organism, and not in the table's order.

Genes (5): GAPDH, ULK1, RB1, MAP1LC3B, TCEAL1
Column: 13287_2023_Article_3354.nxml--Gene
Caption: °C for 5 min, followed by 40 cycles of denaturation at 95 °C for **1**  Primer sequences used for qPCR analysisGAPDHp16p21p53pRbp62Beclin-1LC3BULK1

Paper: PMC10228071
